Paper: PMC3049407
Source: Rummagene, which extracts columns of genes from supplementary tables. Genes are given as human symbols even where the study used another organism, and not in the table's order.

Column: msb2010118-s4.xls-Hubs-Gene_Name
Caption: Supplementary Table S3
Genes (65): DHX9, PAFAH1B1, RAP1A, L1CAM, PRKACA, SERPINH1, KPNA2, LMNA, TUBB3, SDCBP, EPS15, RPS10, ATP5F1C, SPTAN1, VAMP8, CAV1, MAGED1, EGFR, TOLLIP, LIFR, ACTN2, TXN, TFRC, PSMA3, BAZ1B, TRIP13, CBLB, PSMD13, PPP2CB, CALM1, SUMO3, EZR, SP100, TRIM29, CBL, CYCS, CLK1, PTPRF, KPNB1, ITPR3, BSG, STAT3, STAM2, CDKN2A, JAK1, HNRNPK, AP2B1, NUCLEOLIN, ITGB1, PPP1CA, GAPDH, PNN, NONO, GNA13, TNFRSF10B, PTPN11, FN1, PDCD4, RPLP1, HGS, RPL23A, BAG6, GNA12, CTNND1, UBA2

Column: msb2010118-s4.xls-overlap_pY-Gene_Name
Caption: Supplementary Table S3
Genes (61): CALM1, EHD2, SPTAN1, INPPL1, CAV1, ACTN2, TRIM29, RPL31, ANTXR1, ANXA2, HNRNPK, RPS3, CCDC50, HUWE1, H4C1, SDCBP, SF3A1, TOLLIP, RPS16, PLEC, HGS, EPS15, CAVIN1, TRIP13, EPHA2, RBMX, JAK1, EGFR, CYCS, TUBA4A, CTNND1, PTPN11, ATP5F1C, CBLB, ZFYVE16, WBP2, TUBB4B, MAGED1, ACTR2, DDR2, STAT3, EPS15L1, STAM2, GBE1, RNF149, CBL, PCBP2, PICALM, TFRC, RPS2, HNRNPDL, PDCD4, ITGB4, DHX9, RPS10, RPS20, TUBB3, RPSA, UBASH3B, AP2B1, HNRNPA0

Column: msb2010118-s3.xls-endogenous-Gene_Name
Caption: Supplementary Table S2
Genes (173): SLC12A2, USP34, SLC2A1, AP2B1, UBA2, PHGDH, LIFR, ALDOC, AP2A1, FN1, CAV1, ELOB, PSMD13, TPM2, VAT1, KIF20A, KDM5B, USP11, RDX, NONO, RPS6, HNRNPA0, SLC6A9, KPNA2, GLUL, H3C15, CBL, PYGM, IDE, STXBP3, GLG1, STAT3, ATXN3, PIGR, H1-4, ITGB4, RPL31, CTNND1, USP5, ATP1B3, ATP1A1, TUBB3, HGS, ZG16B, RCC1, ANTXR1, H2AZ1, RPLP2, EGFR, SLC3A2, MYL6, SLC43A3, SPRR2D, CD46, PSMA3, HARS1, HSPBP1, GTF3C1, NEDD4L, PTPRF, SLC38A1, ITPR3, TM4SF1, HNRNPC, BSG, SLPI, DNAJA2, HNRNPDL, SLC25A4, NAP1L1, PTPN11, PRKACA, VAMP3, TRIM29, CYCS, RPSA, TRIP13, B2M, ABCC1, SLC1A5, CPS1, VAMP8, GBE1, RPL35A, RNF149, PFAS, S100A6, CCDC50, TMED10, SP100, ST13, MYO1B, DHX30, PRR4, EPCAM, GANAB, UBASH3B, JOSD1, LMNB2, BAZ1B, ISYNA1, ZNF207, USP15, SLC7A2, SLC4A2, SLC16A1, RHOB, IDH3A, INPPL1, TUBB6, TNFRSF10B, SERPINH1, SLC12A3, PSMA5, EZR, ATP2B1, L1CAM, TXN, LTF, ACTN2, DDOST, ITGB1, JAK1, SPTAN1, SLC1A3, HNRNPA3, TOMM22, MKI67, PCK2, CDKN2A, TDP2, EPS15L1, SPTBN1, H2AC18, PPP1CA, SDCBP, GNA13, AGFG1, ZFYVE16, CLINT1, CAVIN1, ACTR2, PNN, LMNB1, SLC7A5, ABCB9, MYO6, PDCD4, RPLP1, SHKBP1, PLEC, LMNA, UBE2Z, SLC4A7, SLC39A14, GPC1, HNRNPUL2, RAB11B, RBMX, HERC4, NNT, GFM1, H2AC21, GNA11, TFRC, BAG6, EHD2, MAT2B, PUS7, TXNDC17, H2AC6, ACBD5, PARP9

Column: msb2010118-s3.xls-NR-Gene_Name
Caption: Supplementary Table S2
Genes (261): USP34, MYL6, MAT2A, CAPN6, RPL6, H1-4, ABCC1, ST13, RABGEF1, RPS26, TFRC, SLC7A5, GBE1, PCK2, SPTAN1, PSMA6, RPL14, NUCLEOLIN, SLC3A2, GTF3C1, TOM1, PYGM, CDKN2A, SF3A1, SLC1A3, VRK2, RPLP2, KIF20A, FN1, GNAI3, STXBP3, PSMA5, LMNA, SERPINH1, ANXA2, JOSD1, USP11, SLC16A1, GNA13, ZNF207, UBE2O, PPP2CB, TUBA4A, MTPN, SLC12A3, HNRNPA0, H2AC21, GANAB, STAM2, IPO5, EZR, ANTXR1, LIFR, SLPI, KPNA2, WBP2, RPS8, HARS1, ATP2B1, EPS15L1, TPM2, H3C15, ALDOC, LTF, RPL9, RPL10, CBL, SPRR2D, DHX9, GTF2A2, PDCD4, ARF5, TMED10, PSMA4, HUWE1, CLINT1, UBXN7, VAT1, RAB11B, RBM33, EIF3B, RPS10, FSCN1, PRKACA, GAPDH, TNFRSF10B, H2AZ2, PICALM, TUBB, RPL13, TUBB4B, MYO6, SLC4A2, STAT3, MYO1B, RPS16, RPS27, ACTN2, HNRNPA3, MKI67, ABCB9, CAVIN1, UBA2, HNRNPDL, RPL28, RBMX, RPL35A, PDIA6, ATP1B3, IDE, HNRNPK, SUMO3, SHKBP1, ITPR3, CTNND1, CCDC50, EPS15, PARP9, NAP1L1, BAZ1B, EEF1B2, HSPBP1, USP15, ZNF319, BAG6, PAFAH1B1, PTPRF, ATP1A1, SLC39A14, RPL24, RPL4, EGFR, VAMP3, GLG1, HNRNPUL2, ACTR2, RDX, SLC43A3, TUBB3, H2AZ1, CPS1, ATP5F1C, PUS7, PABPC3, ACBD5, TOMM22, RPS6, CALM1, DDR2, RPL17, SLC25A4, B2M, NNT, GNA12, SPTBN1, H1-3, ITGB1, AP2A1, PNN, RPSA, MAGED1, LMNB2, RPL21, RPLP1, LMNB1, CD46, NONO, TOLLIP, DDOST, BSG, VAMP8, HERC4, MAT2B, S100A6, RPL31, PFAS, EHD2, NEDD4L, H2AC6, PCBP2, PLEC, DNAJA2, PSMA3, GLUL, PIGR, NSFL1C, RNF25, ZC3HAV1, TUBA1B, RHOB, RPS3, SQLE, ATXN3, CYFIP2, ZG16B, HECTD1, RPS14, GPRC5C, RCC1, SLC2A1, KDM5B, SLC6A9, TRIM29, TUBB6, L1CAM, PRR4, ISYNA1, CYCS, RAP1A, SP100, CAV1, GFM1, PSMD13, EPCAM, ITGB4, IDH3A, TXNDC17, RPS7, HNRNPC, TOP2A, INPPL1, TRIP13, PWWP3B, DHX30, SLC1A5, RPS2, RPS28, EPN2, SDCBP, SLC38A1, AGFG1, UBE2Z, AP2B1, JAK1, H2AC18, H4C1, SLC12A2, RNF149, ELOB, RPL23A, GNA11, SLC7A2, HGS, KPNB1, PPP1CA, EPHA2, GPC1, TM4SF1, RPS20, CBLB, CLK1, PHGDH, TXN, SLC4A7, TDP2, COPA, PTPN11, ZFYVE16, USP5, UBASH3B, AHCTF1

Column: msb2010118-s2.xls-Common_284_proteins-Gene_Name
Caption: Supplementary Table S1
Genes (279): CACYBP, KPNB1, SLC4A2, SLC25A3, TMPO, RPSA, PARP1, SLC7A5, PSMD3, PSMC2, NGLY1, EIF4G1, XRCC6, CCT8, HSPH1, TARS1, RPL7A, SSR4, RSL1D1, RAB1A, BIRC6, IMPDH1, PLOD3, RPL19, USP34, DHX15, PCNA, VPS35, EEF1A1, PRKDC, RPN1, PTBP1, ACSL4, PSMA7, ABCC1, VAT1, SND1, SLC25A5, MAT2A, MACROH2A1, UBL7, CPNE1, UBXN1, RPS7, ATP2A2, DDX21, ARF4, VARS1, HUWE1, PRPF8, WDR1, DHX9, NARS1, CLIC1, ATP5F1C, TRAP1, USP47, TOP2B, UBE3A, UBE2O, SQSTM1, HECTD1, GNAI3, ASNS, RPS8, EPHA2, SLC38A2, DRG1, TOM1, NSFL1C, ARF5, GEMIN5, EIF3B, COPS3, EEF2, AHSA1, TOP2A, PCBP1, TUBA4A, RPL12, AHNAK, PPM1G, WBP2, RPL23A, GNA11, CHD1, PHGDH, EPS15, HERC4, ALDOA, RPL9, ACOT7, SUMO3, TXN, IFITM3, HNRNPL, HNRNPU, HNRNPM, PKM, RPL15, DNMT1, PPP2R1A, OTUB1, TIMM50, GANAB, NPM1, RDH11, UBA6, CANX, RACK1, HNRNPAB, RPL28, NUP133, RAN, PSAT1, FSCN1, SLC4A7, RPL6, ABCF2, ARIH1, DARS1, RPLP0, HSP90AA1, RNH1, PGK1, RAB35, PSMA4, TAX1BP1, MYO6, MSN, SLC3A2, RPS15A, RPL4, ACTN4, DDI2, COPG1, TRAFD1, LBR, PGD, UBE2C, RPS3, MDH1, CCT3, PPP1CA, NONO, FDPS, DDX42, JAK1, UBAP2L, EPS15L1, ARPC4, RPL7, ANP32E, PTMA, RPS14, RAC1, CCT6A, SSB, XPO1, PLAA, ADRM1, AAAS, RAD23B, VIM, GAPDH, UBE2K, STT3B, PFN1, EIF4A1, ATP5F1A, CALM1, NPLOC4, CDC42, VCP, TCP1, TBC1D15, RPL13, CAVIN1, LMNB2, GDI2, CAPZA1, RPL24, GPI, RPS27, PLOD1, SLC39A14, SLC16A1, NUCLEOLIN, PSMD2, ATP2B1, ARCN1, SERPINH1, PRMT5, ACTG1, ATP1A1, BRAP, IPO5, ZC3HAV1, COPB2, RPS16, RABGEF1, MYBBP1A, RPS26, RPL30, HDAC2, EEF1D, PSMA5, ATXN2L, PSMC6, UBQLN4, GNAS, PSMA6, S100A6, TKT, HSP90B1, TUBB4B, RARS1, TFRC, STAM2, IMPDH2, UFD1, CBL, PCBP2, RAB15, NAP1L1, COPA, DDOST, LMNB1, FAF1, SFPQ, PSMC1, CCT2, EEF1G, CUL3, PSMD4, PSMD1, SSR3, ILF3, PSMC3, BSG, RPL27A, EIF3A, SEC11A, USP5, DDB1, ACLY, ANKRD13A, WRNIP1, SLC12A2, TUBB, H1-4, SLC25A4, RAD23A, ST13, OGDH, RPL8, SCAMP3, CLTC, RPL10, RPL10A, SLC39A10, RPS10, EIF3C, RPL3, UBE2N, RPS2, LMNA, RPL18, PGAM1, DNAJA1, EGFR, PRMT1, PSMD12, TOLLIP, MCM2, TTLL12, EEF1B2, SLC1A5, CCDC50

Column: msb2010118-s2.xls-NR_1472_proteins-Gene_Name
Caption: Supplementary Table S1
Genes (1393): AASDHPPT, ACTA1, NAT10, JMJD1C, ACTN2, XRCC5, MAP2K1, IGF2BP3, NUP62, RPLP2, SET, HDAC2, NME1, CTPS1, STAT3, GALNT2, PRMT3, TMCO1, BMP2K, SLC4A2, RPL35A, GNB2, USP7, SLC4A7, ACSL3, HGS, CYP51A1, NFIX, WDR1, ARHGDIA, SLC25A4, RAB10, EPCAM, CAPRIN1, THUMPD3, LGALS1, PSMA3, RPL38, GDI2, COTL1, NNT, IARS1, TRAFD1, CA13, TOP1, YBX1, EXOSC10, CASP3, FLII, YWHAE, HEATR1, CPSF3, PSMB2, PSMD13, HMGB1, ATIC, ABCB9, CCT2, RPS6KA1, NARS1, HMGCS1, TTC21B, NUP107, SLC25A24, ALDOC, USP47, MAPK1, PDIA4, HNRNPU, STRAP, ALDH18A1, RANBP2, TFRC, STXBP2, RPS15A, PLD3, DDX42, FAF1, YES1, RARS1, RPA1, PABPC1, RNF20, CCT3, MIER1, DNM2, DCAF1, NCAPG, UBASH3B, UBQLN4, SVIL, IDH1, ZC3H18, HNRNPAB, EIF4A3, LLGL1, USP5, CACYBP, EMD, G6PD, RPL13A, CPSF7, TUBB3, CAV1, PGAM5, RPLP1, NUP93, SPRR1B, VCP, PAK2, ACAT2, PARP1, STAT1, SAFB, LAMA1, CPNE3, CAPZB, NUMA1, ENO1, ASXL1, GCLC, LRBA, POLR1C, CHD4, RABEP1, GNL3, WDTC1, PFN1, TOLLIP, IPO5, RPS11, H2AZ1, ELOC, ATP2B1, PKN2, ADAR, DHX30, EIF1, RHOA, PFKM, UBL7, EGFR, MYH10, USP13, FUS, YTHDC1, NEO1, PLS3, NAA40, SQLE, FBL, CAPZA1, TRIM29, AIMP2, SLC6A9, NPLOC4, ANP32E, STT3A, NDUFB3, DDX17, RPL6, ANP32B, WDR6, PSAT1, PABPC4, RAD23A, H4C1, GNA13, BRAP, SART3, RRM1, RAB35, NADSYN1, PDIA3, DNAH8, SUMO3, SLC4A10, PARP14, S100A4, AGFG1, HARS1, AP2A1, CLTC, AHNAK, CARD6, PSMC2, STOML2, SEPTIN7, HSPBP1, RAB5C, RPL24, DDX19B, DKC1, PTGES3, S100A9, RPL7A, SYNCRIP, SLC25A13, HNRNPUL1, CD44, PFKP, AHCY, ANTXR1, ITGB1, VARS1, RCN2, SAE1, MAT2A, SCAMP3, CBX3, SMPD4, H1-2, DNMT1, PYCR1, POLD1, RALY, CCT6A, RABGGTA, S100A11, AMFR, NUP205, NUP155, NONO, YY1, NUP153, LONP1, NUP188, UBAC1, DDX27, DRG2, KDM5B, TUBA4B, CDKN2A, ZNF771, GTF3C4, DHFR, BAG6, GPRC5C, SLC25A11, POLR2B, PPP1CC, UBE2I, MACROH2A1, MXRA8, SLC39A14, EML4, LRCH1, MYL6B, EIF4A1, RBBP4, FH, SEC24C, LMNA, RPS14, TRIM32, HTRA2, CFL1, PURA, RBM14, SETD1B, SMC4, FASN, UBE2C, PAFAH1B3, AKR1B1, NAA15, ARID5B, PIGK, PRPF6, KPNA3, PRPSAP2, VAT1, SEC24A, SLC2A1, SLC30A7, SMAD4, ROCK2, UBE3C, DHCR7, EIF2S3, HSPA4, UGP2, PRMT1, FARSA, MSH2, CLK3, AUP1, SPTBN1, CSTF2T, OTUB1, ANXA5, IDE, PPP1CA, HSPA5, GSPT2, GBE1, RPL23A, LDHA, HDAC1, LTA4H, KPNB1, PTPA, UBR4, CHERP, IGF2BP1, RTF1, CD46, PGAP1, COPS7A, VAMP8, SEH1L, SAMHD1, HAS1, GNAI3, PLAA, PRKACA, HNRNPR, CKB, TARDBP, CBL, SFPQ, NCBP1, HSPA8, MCM2, TUFM, PUF60, SRP14, ABCF1, PAIP1, HNRNPA1, RNF114, GPI, LARS1, ITPR1, IGF2BP2, CPNE5, USP9X, H3C1, USP34, NDUFA10, PRPF38A, FDPS, CNOT1, UBAC2, U2AF2, BPNT1, NUFIP2, EPHA2, KIF2A, TWF1, MATR3, SKP1, TDP2, PSMG1, PSMB7, UBE2A, GART, PDCD4, UBE2G1, GPRC5A, CAD, SSR3, MSH6, HNRNPA3, NOL11, PRPF8, ARPC2, MCM6, TPI1, TMED2, PRKAG1, H1-1, ZNF319, CARM1, MVD, RAD21, RBM15B, HM13, PSMA7, SLC38A2, HNRNPUL2, H1-5, USP24, PABPC3, HNRNPF, HSPD1, PDCD6IP, HTT, NRDC, POLA1, CCT8, RNF25, XPO5, ACLY, RPL7, PCK2, EIF5B, SPRR2D, TUBB, DCPS, DCD, UBE2S, PCLAF, PMM2, RDX, POTEE, DROSHA, RPL14, DDOST, VDAC3, PYGM, SFXN1, UQCRC2, GCN1, TOM1, U2AF1, SHMT2, SSB, RPL26, AFF4, COPA, SORD, VAMP3, ABCB7, UCHL3, HUWE1, FBRS, SEC61A1, GLRX3, ACTR1A, GTF3C5, WDR77, HADHA, CCT7, CUL3, PBXIP1, CEBPZ, IMPDH2, CBR1, IPO7, BUB3, EPRS1, CCNL1, MSN, FN1, RBMX2, MIF, RPF2, PRPF31, YARS1, ACAT1, NAMPT, PSMD5, BASP1, MAGED1, OXSR1, USP42, CAMK2D, GPATCH8, HNRNPDL, FUNDC2, PTBP2, RERE, FOXJ3, DYNC1LI2, ARIH1, PTMA, SMARCC2, NSFL1C, VAPA, PAFAH1B2, PPIA, PHIP, LBR, MAGED2, GNAS, SEPTIN2, NMI, H2AC25, ZNF622, COL18A1, EZR, BIRC6, ASS1, RABGEF1, ATP1A1, RPN1, MYL6, GFPT1, ERP44, KIF20A, HNRNPK, ACTR3, UBLCP1, PLEC, ELP3, RPSA, GLUL, XRN2, OLA1, FARSB, GAPDH, USP25, RTCA, XRCC6, HSPA1A, SLPI, XPO1, ACOT7, RCC1, SNRPD3, HSPA4L, ACSL4, KHDRBS1, ARPC1B, SOD2, ARL1, EFTUD2, CYRIB, TRMT10C, NME2, UBE2O, ISYNA1, RAB7A, ARF3, ATXN3, DIP2B, EPS15, MCM3, SIN3A, UBE2L3, SEPTIN9, IQGAP1, CANX, PRR4, UBA6, HP1BP3, PWWP3B, MORF4L1, PRP4K, G3BP1, POLR2A, ATL3, TRAP1, PDCD11, PREP, NF1, PRDX1, TKT, UTP18, UBE2T, IMPDH1, SMARCA4, POLD3, RPS4X, PDGFRB, HK1, CPS1, MINDY1, PARP4, ILF2, ELOB, ATAD3A, ACTG1, HACD3, SUCLG1, PC, SNRPD2, UNC45A, LIMA1, ANXA1, CLIC1, TMED10, PSMA1, RAB1A, RCN1, HSPA1B, H1-4, PSMD1, CAPN6, ABCB6, DHX29, SPART, PFKFB2, PRDX6, RIOK3, CDK6, CUL4B, SERPINH1, SRP54, BRIX1, EIF3A, PNN, CDC20, NRBP1, CHORDC1, RPL27A, UHRF1, FADS1, CTNNA1, ESYT1, EIF3G, ZNF326, VDAC1, FEN1, DOCK5, TOR2A, RPL9, CUL1, GTF2I, LRRC40, UCHL5, ZSWIM8, PSMA4, GTF2A1, PSMA6, RUVBL2, LANCL1, GNA12, SRPRA, DCAF8, SDCBP, CLPX, GPC1, DARS1, LTF, ASCC3, NUP210, RNF149, CENPF, H1-0, AGPS, RPS16, LLGL2, TRMT1, DDI2, C1GALT1, IDH3A, PPP3CB, NPEPPS, IRS1, GSPT1, ASXL2, AP3B1, SF3B1, USP14, RNPS1, AHCYL1, RPN2, DSTN, S100A6, EIF4G1, GTF2A2, TMEM59, PHF14, RUVBL1, RPL29, UBA2, JOSD1, PSMD3, FOLR1, SLK, HERC4, PSMB6, CTPS2, LRPPRC, ANKRD13A, RPA2, TUBA1B, NAE1, ADPRS, RPL12, RAB1B, NEDD4L, MCM7, EIF3M, UBR5, PDIA6, USP30, LARP4, FLNC, CYFIP2, UBQLN1, DDX21, RPS6, HMGB2, EIF5A, XPC, FOXC2, DCUN1D1, EEF1G, NOC2L, DDX1, RPL23, SND1, RPS24, RPS20, GMFB, HLA-A, UBE4B, VPS35, JUP, GCLM, GEMIN5, EIF4G2, PSMA5, TIMM44, AKR1C3, SF3B4, TES, SDC4, GFM1, DDX3X, NT5C2, AHSA1, CYFIP1, SSR4, RBM28, UBE2G2, HNRNPA0, PSMC5, RALYL, SF3B3, UBQLN2, UBC, MOGS, ACADL, SLC39A6, MORC3, LMNB1, MYH9, UGDH, PTMS, SSBP1, TAPBP, UFD1, SLC25A5, RSL1D1, MCM4, HSD17B11, HSP90AA1, GMPS, MAP2K6, RPL30, RBM12B, ACP1, PPP1R10, PRKDC, RPS10, ARFGAP2, UAP1, PGK1, RFC3, HDHD5, SBDS, KPNA6, ASH1L, SSRP1, AIMP1, ATXN10, PICALM, MET, RACGAP1, PFAS, VIM, SLC7A5, INPPL1, NSUN2, STT3B, FGFR2, SLC43A3, SERBP1, ATP13A1, PPM1G, NDUFS1, SLC31A1, TUBA1C, PTP4A1, QPCTL, POR, PCBP2, RSF1, PGM1, HNRNPH1, RBCK1, SQSTM1, SNX27, ACOT9, GNPDA1, AXIN1, EIF3C, HTATSF1, TAX1BP1, LMNB2, EIF2S1, PA2G4, FBXO22, RPS7, LRRC47, PHB2, ARF1, RPS27, STIM2, HSD17B4, DDX23, CUL2, PLA2G4A, COPB1, RAB14, MBNL3, HNRNPC, SERPINB5, CPT1A, TMEM131, PLOD1, EIF3B, ATXN2L, EIF3L, CLINT1, SLC38A1, UBE2Z, PSMD12, HADHB, SRPRB, HNRNPD, CHD8, NPM1, FSCN1, PHB1, NISCH, RPL10, CAV2, NASP, NOLC1, ALDH3A2, FAM76B, BAZ1B, CAPZA2, CHD1, EBP, MEPCE, RDH10, C3, B4GALNT2, HYOU1, COPG2, SARNP, ARFGEF1, KARS1, TPM2, GLS, HK2, RPL11, FANCI, SF3B2, GTF3C1, MYO1E, ATP5F1C, UBE2D2, SLC1A3, ABCC1, CYCS, ITGB4, TOMM22, SMAD9, EEF2, RBBP7, GLUD1, PRPF4, ATP5MF, ANKFY1, SLC30A5, FAM120C, EIF3I, CTTN, RBM39, AAAS, ANAPC1, RPL36, UBE2D4, ESYT2, DYNC1LI1, SERPINB6, MYBBP1A, CD320, ATAD2, ATP5MJ, PHGDH, PDHB, RPL17, HNRNPL, ABCF2, PTGR1, LARP1, H1-3, EHD2, RPL18A, PRDX5, ACTN1, CCNT2, TGOLN2, TWF2, RPS17, UPF1, RPL3, MAT2B, TOP2A, RPS18, RPS2, ARCN1, CALU, BRD4, CDC42, UQCRC1, BSG, NSDHL, SRM, LYZ, WDR36, VPS13A, CAMK2G, B2M, DDB2, SPCS3, TBC1D15, NOP56, OTUD5, SUMO2, PIP5K1A, TRIP12, PRDX2, PAK1IP1, MGST1, SUPT6H, RAB15, CDK5, ARF4, SAFB2, TBL3, SEC11A, PARP9, CBLB, H2AC6, USO1, DDR2, YWHAZ, SLC30A4, PLOD3, PKM, RPS26, SCD, COXFA4, USP10, HECTD1, STAM2, PTBP1, ANXA6, MYO6, SLC3A2, SLC39A10, ECPAS, AACS, MIER3, DHX36, USP11, MECP2, ALPP, TM4SF1, WRNIP1, RPL13, H3-7, PFKL, BUD13, DYNC1H1, C1QBP, ATP5F1A, RPL31, DSG2, NEDD4, PSMC4, PFN2, NAA50, CALCOCO2, RAD18, POLR2H, SLC30A1, HDAC6, RPLP0, DHX9, DNAJC11, PIK3C2B, GSTM1, AHCTF1, RPL18, MT-CO2, UTP4, YTHDC2, TRIO, PPAT, RPS27A, RCL1, AP1G1, ATP2A2, LIFR, ABCE1, PSMC6, RFC5, RAD50, YWHAH, EPS15L1, EIF2S2, SRP68, HNRNPA2B1, ARPC3, CFL2, RAP1A, RPS12, GNA11, DDX39A, RHOB, TADA2B, LRP10, PPP2CB, SUPT5H, SIK3, SMARCA2, CALM1, PHLDB2, HTATIP2, SDC1, FAM120A, PRPF40A, DDX5, ACTC1, IPO9, WDR3, TMPO, BCCIP, NAP1L1, ITM2B, CAVIN1, PODXL, COLGALT1, TTLL12, COPG1, CDK3, PYGL, COPZ1, EXOSC9, PSMD14, SDF2L1, RACK1, UBE2V1, RPL8, MTPN, MTREX, HEATR5A, CPEB4, DIAPH1, EHD4, UBXN7, DYRK1A, HCFC1, CCT4, ILF3, STAM, UBA1, PCM1, SF3A1, TRIM25, TUBA4A, SLC7A2, PRKAA1, LRRC59, TXNDC17, ARF5, TUBB4B, DDB1, EPHX1, GSTP1, FADS3, ELAVL1, SPP1, HNRNPM, CSTB, VPS26A, PCNA, DRG1, LDHB, DNAJA2, TCP1, PTGES, RAB11B, SLC25A10, H2BC15, EHD1, SMC3, RAN, BABAM2, RPS23, STAT5A, MTHFD1, UBAP2L, PMPCA, DBN1, PPP1CB, EIF3F, GPS1, SLC16A3, RPL15, JAK1, ACTN4, NAP1L4, MCFD2, ATP5F1B, DNTTIP2, PDE12, TUBB6, YWHAB, AFG3L2, CCDC86, PTPRF, UBXN1, CCAR2, NUP98, VDAC2, PDLIM5, RSBN1, CLK4, STIP1, GSTM3, CBX4, PIGR, PSMC3, PPME1, SP100, RPL5, KPNA2, TPT1, GANAB, ENO3, EVPL, RAD23B, HNRNPLL, SMC1A, OSTC, TRIP13, MYO1B, ANXA3, RPL10A, SEC13, AP2S1, RPS9, UBE2E1, RFC1, CSNK1A1, AIP, GGA3, ATXN2, ZC3HAV1, OGDH, SLC25A3, TRO, CWC22, BCAT1, TIMM50, CSNK2A2, ATP6V1A, ETF1, FAF2, ITCH, SPTAN1, BST2, DNER, SUMO1, ITPR3, DNAJA1, ZFYVE16, MINDY2, DARS2, ACAA2, NUP160, AARS1, CPNE1, EIF2AK2, ARF6, TOP2B, RAI14, RPL35, DSP, STXBP3, NCKAP1, TAF2, CSNK2A1, EEF1A1, UBE2K, SMARCA5, XPOT, CHD2, NSF, ATP1B3, PAFAH1B1, ACOT13, CTNND1, VRK2, CFAP36, ZNF207, SEC63, HSPH1, P4HB, NGLY1, WBP2, HSD17B12, RECQL, RPL34, IGF2R, RNH1, DIS3, PI4K2A, RPS3, NACA, ST13, DHX15, MT-ATP6, MDH1, ZDHHC13, ALDH9A1, YWHAG, NACC1, EBNA1BP2, H2AC21, PPP2CA, MTAP, TUBB2A, SDHA, RPL19, PGAM1, LAS1L, NUP133, FKBP1A, RPS8, PSMD11, RPL27, MSMO1, SLC27A2, ACACA, COPE, RPS19, OGT, TYMS, DNAJB2, GLG1, RBM33, IFITM3, SF1, ACTR2, L1CAM, PPP2R1A, SLC16A1, CAPN1, PSMB1, RHEB, AIFM1, EEF1B2, PRMT5, PSMC1, SF3A2, MAP4, CAPN2, SNRNP200, PCID2, SHOC2, FGG, PSMD2, EEF1D, ARPC4, UBE3A, CBS, PKN1, ABCA3, TECR, ALDH1A3, RPL4, H2AZ2, IMMT, BLVRA, AKAP12, PSMD4, PGD, H1-10, DDX18, MOV10, EEF1A2, NUCLEOLIN, EIF4G3, RBMX, PCBP1, DCAF13, TMX2, ATP1B1, TXN, ACBD5, WARS1, COPS3, SEC24B, HDLBP, CRYZ, RPL21, S100A7, TNFRSF10B, SLC12A3, AFF1, MYO1C, ATP5PB, ABCD3, MGST3, RTL8C, HACD2, MKI67, CEPT1, MYOF, RRM2, PUS7, COPB2, ATN1, CAPG, PBK, CCT5, EPN2, AP2B1, PRPS2, UBTF, TRIM28, PTRH2, ASNS, HSP90B1, MCM5, PTPN11, SEC23A, RPS28, TCAF1, UBE2D3, SLC25A1, DNAJC13, ADRM1, ACAD9, RAC1, SLC25A6, ZSCAN26, ALDOA, TRA2B, NOL9, TSLIG3A, CCNT1, CNN2, VAV2, UBE2N, PROCR, YTHDF2, PSMD6, SLC12A2, SHKBP1, ANXA2, PLG, CPD, RDH11, PGM3, EIF3D, G3BP2, SUPT16H, NMT1, H3C15, ADPRH, CALR, ACTBL2, CLK1, TARS1, ANKRD17, LIG3, MAP7, SLC1A5, GNB1, RAB2A, SSR1, H2AC18, COASY, SEC31A, SRRM2, SERPINB1, CCDC50, RAB11FIP5, RPL28, USP15
